Gene lists read by software from the paper's tables and supplementary files (Rummagene). Names were converted to human gene symbols, whatever the organism studied; row order is not kept.

Genes (7): DECR1, GCKR, HFE, HSD17B13, PNPLA3, SUGP1, TM6SF2
Column: 41366_2024_1634_MOESM1_ESM.docx-3-Gene

Paper: PMC11584395
